Paper: PMC3638713 (part 14 of 31)
Gene lists read by software from the paper's tables and supplementary files (Rummagene). Names were converted to human gene symbols, whatever the organism studied; row order is not kept.

Column: OTT-6-447-S4.xml.xls-t-test_p-value_threshold_0_01-Unnamed_124
Caption: Health. The fold changes of genes that were upregulated in cancer are also reported (**Supplementary Table 4**)  The fold change of genes that were upregulated in cancer
Genes (866): TONSL, EMID1, SCARB1, AHCY, PSMD2, PLD3, CDCA7, BEX3, HMGCS1, ALAD, TBCE, MYH11, SHMT2, ADAM17, TOMM40L, MYH9, H2AX, GAMT, SMOX, CEBPG, MRPL47, STMN1, SNX5, POLR1G, ARMCX6, KPNA2, ADAT2, H2AZ2, SLC4A3, MTHFD2, UQCRH, LOXL2, ENY2, SLC38A2, LGALS1, CCL26, TMEM147, KRR1, PGAM1, TMEM106C, TRIM28, MRPL51, NCAPH, CYCS, EIF5B, CDC45, PHF8, FAM162A, TSEN15, UPF3B, MEX3D, MRPS17, EPHB3, MIEF1, LAGE3, PFDN4, CCT4, FXR1, ELOC, PSMD4, SPTSSA, NPPC, SPHK1, BBS5, RRM1, ACTL6A, RAD21, WNT3, C18orf21, NFKBIA, SUB1, AGPS, PSMA6, FAM89B, WDR43, ODC1, RPS29, COL6A2, MTCH2, PSMB4, BID, SNRPD3, SPARC, TM4SF1, TNFAIP2, RPL37A, RDH11, ARFGEF3, CCNB1, CAV1, JUP, KHSRP, FAM120C, GLS, SOX4, FGD6, FDPS, EIF4EBP1, PKP3, COL12A1, ITCH, DDX49, RELB, ADISSP, RPL22L1, RPN1, DNMT3A, PRKD3, METRNL, SUMO2, CXCL14, NFE2L1, ACTR2, COL6A3, YWHAZ, ZNF587, S100A8, ARL4C, H2BC21, HOXD10, RHCG, APOC1, MDFI, ARNT2, LLPH, SFPQ, BRIX1, RERE, RNASE1, LYPD3, BMP7, HK2, EIF6, CEBPA, PTTG1, TUBB6, GINS2, COL27A1, SREBF1, MATN2, REEP4, RPS19, ME1, RAB21, CNPY2, TFG, PSMD11, CELSR3, ENO1, ACTN1, WWTR1, E2F3, BROX, SLC2A1, KCNAB3, ARID5A, RBP1, HSP90B1, NDUFB4, ZNF281, PPRC1, LMNB1, UCK2, TMEM132A, CLDND1, SLC5A6, CHRM3, SLC19A1, HOMER3, MFAP2, DNM1, LTBR, IPO9, HNRNPU, TARS1, JPT1, SPP1, CDC25B, MRPL36, KAT2A, KHK, LIMD2, COL4A2, DEFB103A, SLC25A32, CDC73, SCGB3A2, FZD7, TMEM117, FANCG, RPL35, HNRNPL, MAPKAPK2, NUF2, PSMB2, SPC24, ATP1B3, TPD52L1, TPD52, COL6A1, UFD1, RBM28, PLOD1, MIS18A, SLC44A1, TUBA4A, SLC35F2, SPRR2B, VEGFA, APMAP, TP63, H2BC3, MAPK13, C1QTNF6, TMEM39A, PRC1, AURKB, ENO3, YEATS2, SHC1, RNASEH2A, MAD2L1, SIRPA, C1S, LIMK1, ELOVL3, GLRX3, CD109, DCUN1D5, FEN1, CDCA3, SEC61G, UPP1, GPX2, ARID3A, GSTM3, BCL2L11, SOHLH1, ZNHIT3, RFC4, LAD1, KRT6C, MMP9, UBE2L3, FUT1, LYSET, COL1A1, COL17A1, RPS15A, KRT6B, UNC119, SNRPB2, TMTC4, ZBTB35, RIPK2, RCC2, PSAT1, EGLN3, IER5L, FXYD5, TXNDC17, HMOX1, LAMC1, SOCS2, NNMT, NXT1, ATP2C1, STRAP, SNRPB, ISG15, UTP6, RPL31, GAPDH, KCNS3, SPRR1B, LDHA, NTMT1, PSMC2, NNT, DDA1, PLEKHA1, TIMM10, SRXN1, ALG3, AP1S1, PPFIBP1, NOP56, UQCC2, TRA2B, CCDC88A, ELMO2, IMPDH1, RPL24, SP100, DIAPH3, TXNDC5, GMNN, NECTIN1, RPS18, RPS7, EIF3M, RPL7, NACA, PARD6G, TIMELESS, DDX47, TCF3, XRN1, PFDN6, TOMM20, DOT1L, KIF11, SDAD1, ASNS, FASTKD4, LSM2, CKS2, GALNT14, MRPL12, SREBF2, ORC5, TBCCD1, CD70, PGM2, PLEKHO1, H2BC15, ARL8B, SLC39A14, STAMBP, WDR53, STC2, RPA4, ARPC2, PREB, CALB2, THOC3, ZNF706, RPS2, CSAG1, SMARCE1, ANKRD2, EFNA4, HNRNPA3, SOCS1, RPL30, TACC3, SMPD4, EXOSC5, TYW3, HROB, DESI1, PXDN, LAMB3, HSD17B10, PERP, SDC1, RBM33, RNF157, FCER1G, PPFIA4, MPLKIP, TRAIP, LSM5, HSPD1, RAN, MCM6, PUS7, CEACAM20, HSPE1, EFS, MAP3K20, LOXL3, CAVIN1, TPI1, NFKBIE, COL4A1, SKA2, ITGA6, DBN1, PI3, ZNF468, SLC6A8, RP9, G6PD, PDGFB, SH3BGRL3, MCM5, P3H2, DSG3, RPL18A, CDV3, RTL8C, ATXN2L, EIF4A1, DDX39A, ABRACL, MCM7, ST3GAL1, A1BG, IFI30, WDR12, DLX4, SIAH2, CPSF4, PRNP, LSM4, EDEM2, CRABP2, DDT, ITGB1, LRFN3, PELI3, HSPBAP1, REPS1, PPP1R18, HSPB1, ANGPTL2, PPT1, DNAJC19, RTRAF, EHD2, GCN1, NME2, POLQ, DPH2, RSRC1, CPT1C, RPL6, SLC39A4, COL7A1, SNRPG, COL10A1, CA2, MMP11, EIF5, OAS3, KDELR2, DRAP1, B3GALNT2, CA9, PABPC3, NOLC1, CTPS1, MAN2A2, CHTF18, MTF2, VAMP3, AP2M1, DHCR7, NRXN2, GGCT, ATP5MC3, SPRR1A, CCL18, LMTK1, WSB2, GRB14, RECQL4, S100A9, CUX1, CCT6A, TTLL12, PSMD14, RAB5IF, RFLNB, SMNDC1, ADGRL1, NKRF, PPIAL4A, SLC16A1, TENT4A, NRM, RPP25, DTYMK, FAM117B, GAA, RHBDF2, CLPB, EDARADD, PRKCI, ZC3HAV1L, P4HB, NID2, NOP16, MRPS15, PRCC, BOP1, H2BC12, SUZ12, FADS2, CDKN2A, IL32, S100A7, POMC, EIF3B, CDC20, PKM, VKORC1, ZNF503, NCLN, CDK4, KIF7, MAGED4, TUBA1B, THBD, YWHAG, PITPNB, TPST2, SCRIB, NDRG1, TRIM24, CSNK2A1, ATP11A, ZNF589, SNRPA, BIN1, UBE2T, CNTNAP2, H2AC17, CBX1, MARK1, MRPL19, LSM7, POLR2K, NACA2, SPAG5, ZEB1, PHB1, MTERF3, MAF, WIPF1, KIF22, GTF2F2, EIF1, DESI2, ATP6V1C1, RHEB, EBP, RANBP1, MARCO, PYCR1, NOP10, TPM4, RGS16, PPP1R14B, CALR, TERF1, CNFN, MSH6, TUBB2A, DPYSL2, IFI16, FADS1, LAMA4, PHF19, CTSV, PTTG2, POLR2G, NIN, PHLDA1, FAM241B, PAPOLG, DBI, PROCR, BYSL, ZWINT, S100A16, TRMU, FKBP9, IGF2, FERMT1, NMD3, DKC1, SDC2, PPP1R14A, CSRP2, COL18A1, VPS13D, RNF7, KRT16, ENO2, KIAA1143, SPRR3, UGGT1, TCEAL9, IFRD1, SAC3D1, TROAP, ACOT13, SNU13, TBX15, JAG1, TATDN1, RAB32, XPO1, NONO, HTRA3, NUDT21, M6PR, BRI3BP, RPS19BP1, H2BC9, DLGAP5, RBBP8, TIMM8B, DVL3, PKMYT1, LAMA3, DYNC1I1, EIF3H, MMS22L, NAA50, KLK1, SYNGR2, ZNF449, MRPS12, ADM, EFNB1, SLC3A2, NKIRAS2, RPL36A, NMB, PRCP, FAM76B, HMGA1, CLIP4, LRPPRC, PLEKHG3, YTHDF1, AGO2, CMC2, VGLL1, NME1, ENTREP3, VPS54, CHCHD2, PDE4DIP, CCDC167, UBQLN1, HMGB1, GLRX5, LPL, ALKBH2, EXO1, ADTRP, PSMC6, RPS16, SLC10A3, MMD, LSM12, MCM3, NUCKS1, TRMT112, MIF, PARP1, KLK8, ADRA2C, PLAU, IFI27L2, SERF1B, HEBP1, MAPK6, TBX2, MRPS22, PRPF40A, FOXF2, POLR2H, PIEZO1, MBD2, SPDL1, INTS13, SNRPE, ZP3, CEACAM1, BTG1, NPAS2, FNDC3B, TNFRSF10B, NXPH4, TNNT1, MARCKSL1, POP7, SMIM29, PAK1IP1, BOLA2B, HOXA4, GAST, GJB2, CNBP, MKKS, GRN, RWDD1, CSE1L, TFRC, MRPL3, MSN, ARHGAP8, GCSH, COX6C, PHLDB2, PGK1, PLS3, UBE2S, POLG, CDA, EIF4A3, SNRPD1, MIB1, NSUN2, MYO10, OLA1, LSM14A, PFN1, MORC4, ELF4, DUT, IMP4, UBALD2, PCK2, PSMD12, CCT3, ABCC1, CRYBG2, DSP, PABPC1, KRT5, EIF2A, RAB11FIP5, MFSD12, TMEM79, METTL15, MBNL1, CALU, EIF3J, PODXL2, RAB22A, HIF1A, ATF4, PHF13, XG, P4HA1, PLAAT1, CBS, CYRIB, H2BC13, PCNX1, MTHFD1, CS, TCF15, FSTL4, SLC25A5, ACAT2, CXCL10, LAMB1, CD44, TSEN54, PRSS21, MPZL1, RPL37, ACAD9, SFN, RIGI, PAICS, BOLA3, PTDSS1, GPNMB, TBL1XR1, THEMIS2, RUNX2, LY6K, CXCL9, CEACAM19, CACYBP, RASL11B, NDUFA6, EHBP1, QSER1, SERPINB5, TOR3A, ADIPOR2, DCAF13, DGAT2, UBR7, NAMPT, PDCD10, CCT5, LBR, KRTAP2-4, GPI, CTSC, ILF2, LRFN4, TMSB4X, PTHLH, FBLN1, NIPSNAP1, CLIC4, TMSB10, APEX2, DYSF, GPSM2, H2AZ1, CIAO1, SLIRP, CENPW, MCM2, ATF2, MEST, NLE1, HLTF, ACTR3, BZW2, EIF3E, TK1, H1-0, GON4L, CHAF1A, NOP58, MRGBP, ALDOA, PTPN12, PWP2, EIF2AK2, CBX3, CSTA, RPL22, RBM8A, CRYAB, ITGA5, STK38L, TIMM13, H2AC20, TUBA1C, ECT2, ASF1B, E2F1, JOSD1, ZMYND19, SUPV3L1, ARL8A, EZH2, LAPTM4B, CDC42EP1, MISO1, SH3GL1, TMEM97, KIF4A, FABP5, PSMC1, ZC3H15, FNDC4, UBE2C, TMTC1, NAV1, XPOT, ADCY3, NFE2L3, SSR2, YWHAQ, NCBP2, ATAD2, SGK1, KPNA4, AP2S1, CCN6, UBE2Z

Column: OTT-6-447-S4.xml.xls-t-test_p-value_threshold_0_01-Unnamed_128
Caption: Health. The fold changes of genes that were upregulated in cancer are also reported (**Supplementary Table 4**)  The fold change of genes that were upregulated in cancer
Genes (1377): GCN1, ADIPOR2, ALKBH2, INF2, TUBA1C, PSMD14, MPZL1, ENTREP3, TMEM132A, DLGAP5, LARGE2, TNFAIP1, PPP1CA, PABPN1, CKS2, LAMA3, TBX2, SREBF1, IMP3, HMGA1, ATG4B, S100A7, ZNF195, KCTD5, AIP, LIMK1, MRPL28, RPS2, ZNF706, NAB2, DHFR, MXRA8, FERMT1, FXN, GPATCH4, NIPSNAP1, APEX2, RPL17, PRNP, PRC1, POLRMT, FDPS, GATAD2A, PARP10, CSNK2A1, EIF4B, DESI2, HILPDA, ECT2, POLE3, ABCF3, CSE1L, ARID3B, SLC35F2, NKD2, PPFIA1, CDV3, LSM12, PTPN12, TENT4A, SUB1, GAMT, TMEM259, PHF13, ITGA5, S100A10, UBA52, PRPF19, GTF3C5, PGM2, PPP2R3A, EIF3H, SH2D2A, ARMCX6, CDS2, SERBP1, H2AC20, GGCT, MLF2, SRRT, CLDND1, NACA2, RRP36, UTP4, GPC1, PLEKHG3, RBMX, RPS29, MCM2, HEBP1, RBM34, RPS19BP1, SPRR2B, TBL1XR1, NDUFB4, UBE2O, WDR12, CLMB, MRGBP, EIF4E2, MSH6, NONO, PSMC1, POMC, KRT6B, RPS18, CFL1, PRMT1, LAGE3, TCF3, GJB2, NCBP2, CCNQ, CORO1C, EIF6, NXT1, B3GALT6, SUMO2, SNRPD1, PRXL2A, HMGB3, RPL23A, KIF22, SLC6A8, STRAP, FGD6, RP9, EIF3B, YEATS2, DARS1, RIOK1, NUF2, LSM7, ATP6V1F, AMOTL1, KPNA2, FBXO46, RRP1, DGKH, FYTTD1, EVPL, NAT10, GCSH, NIT2, POLE4, BBS5, APOL2, PDS5A, TGOLN2, DHCR7, KCNQ3, PFDN6, TPD52, HNRNPL, MBD3, SUZ12, SNU13, TMEM18, HSP90AB1, MTA2, FLNA, TMEM14A, NMD3, EZH2, HOMER3, ACTR3, CDCA7, WASF1, GLRX5, RECQL4, ABHD12, SNF8, PAXX, GLTP, CCT3, ITPRIP, DKC1, GAST, ARMC6, PDCD10, QDPR, RCN2, COL12A1, UGGT1, GSTO1, CKAP5, PRPF4, AATF, S100PBP, TOMM22, SEC11A, TNFRSF25, LDHA, PFN1, COL4A2, LAD1, PSMC2, SLC7A8, CEACAM20, CNP, CTPS1, CAPN15, ZNF589, PRSS2, MAD2L1, TNFRSF1A, CACYBP, GMNN, IMPA2, METAP2, COL7A1, AP1S1, SRSF7, TCOF1, LBR, SMNDC1, CHCHD10, MAN2A2, MEX3C, NABP1, TNK2, YES1, SRC, HECA, LRATD1, LGI3, UBAP2L, MIEF1, PSMA3, U2AF1, BAX, CLIP4, MYCBP2, LYPD3, GNG4, KIF4A, SGK1, RPL4, TUBA1B, PI3, ACAD9, NUP62, TTYH3, C1orf35, CSTA, HUWE1, PRRC2A, PFKFB2, TKT, POLG, ARPC5, RBCK1, SNRPC, H4C13, FGD1, PRR5, E2F6, HNRNPU, UMPS, DDX39A, PRKCI, IL1RN, KEAP1, SOCS1, METRNL, MRPL10, KLK8, ABCC1, CNFN, DEK, NCAPH, DROSHA, CCT6A, RGS16, ZP3, APEX1, NDUFA6, PUS1, CCNE1, KRAS, VRK1, KIAA0930, IPO9, MORC4, VPS72, YWHAQ, F8A1, LOXL2, RPS16, DBI, PSMD2, PPP1CC, COA6, SPRR1A, SLC25A5, FKBP1A, PAK2, AURKB, ELAVL1, PABPC3, TMEM106B, CLN6, VASP, TRA2B, POLR2K, STAMBP, EEF1G, COX6C, ITGA6, SSRP1, BRMS1, SMARCD1, APMAP, OLA1, ENY2, ZNF598, RPL36A, AKAP1, PELI3, CHTF18, RPL24, HSD17B10, IMPDH1, RARG, SRSF3, AEBP2, AKT1S1, PSMB1, MRPS14, CRIPT, GFOD1, LEMD2, METTL5, UBP1, RASGEF1A, YWHAB, HACD2, NOP16, ANTKMT, DGCR8, CCDC91, NDUFS6, SUPV3L1, WNK1, HMGB2, EIF3I, MRPL19, KHK, RPL19, RPS26, NOC2L, MARCKSL1, WNT5A, EIF4A1, MFAP2, MRPL30, CD109, AARS2, SIGMAR1, ATF7IP, RRP15, UBE2Z, NDST2, MMP17, EFTUD2, ERGIC2, TXNDC17, DNAJC19, NIFK, PLP2, DBN1, PPM1G, MRPS11, PFKL, ADISSP, PCDHB11, CPSF6, MCMBP, MRPS2, TMEM79, NMB, MBNL1, FBXO9, SULF1, FAH, GLA, MBD4, HSPBAP1, RPL7, COPS3, TLCD3A, CLPB, MRPL14, FBLN1, DHX9, ZC3HAV1L, CEP20, FAM110A, BOLA2, MPI, NDUFAF5, MPST, RGMA, TRIM11, GYS1, LIMD2, UBE2R2, PPP1R14B, NAA50, NACA, EFNB1, ZDHHC9, TARDBP, COX5A, C1QBP, KRT14, TGFB1, HDAC1, LSM14A, RRAGC, NDRG1, ATP5MC1, PPFIBP1, NOP56, SPRR3, PLAU, DNAJA3, CAMKK2, BOLA2B, NKIRAS2, S100A9, NOLC1, UCK2, STARD7, DIPK2A, CSRP2, PROCR, IKBKG, DYNLL2, PEA15, JUP, PARP2, MTERF3, LRPPRC, BNIP3L, CEBPA, MAFB, ZNF133, MED9, EIF4G1, H4C3, GEMIN7, DVL3, S100A16, EMG1, DHX36, ORC5, CAND1, TONSL, CCDC77, ATRN, DDX18, SLC33A2, HSPB1, E2F1, PTTG1, KLHL24, SMIM29, TOR3A, ZNHIT3, PARD6G, NOL8, GNL3L, CXCL14, AJUBA, P3H2, TMEM69, HAS3, DAP3, RPS10, APRT, SSR2, HNRNPA3, COX7B, SEC61A1, SUMO3, PKM, CBR3, YKT6, CCL18, WDR43, CASP2, DCTN2, PDE4DIP, NXPH4, ZNF512B, CHTOP, EIF3M, SLC2A1, SLC25A17, SND1, COL1A1, S100A8, RPL37, RPLP1, SYK, SPG21, TOMM20, SMC6, GTPBP4, SOCS2, PRKRA, H2AZ2, SRSF2, POLDIP2, ACTL6A, DAZAP1, RBM8A, LRFN4, CRYAB, HSPA4, KAT2A, BMP7, ABRACL, WSB2, RBM28, BRI3BP, M6PR, BEX3, MYH9, LMNB1, CCDC88A, DCUN1D5, ARHGEF15, CDC42, NAE1, TUFT1, H1-0, TSPAN14, RPL22L1, ABHD4, GSTA4, LONP1, RPL35, HMGB1, WDR74, KRTAP2-4, TNNT1, ELOC, DGAT1, ALOX12, ZNF607, SNRPB, SMOX, ANKRD2, NRBP1, PPIAL4A, PDHA1, COP1, MRPL51, RPS3, MTPN, CEBPZ, CPSF3, SIAH2, CSNK1G2, CCDC167, PSMD1, MFSD12, CDCA3, PAXIP1, CIAPIN1, MTMR4, ZBTB35, ODC1, GTF3C2, H2AZ1, ZNF384, HMBS, LRRC1, MMP11, NUDT21, MALSU1, RAB32, UGT1A6, HK2, VEGFA, ZNF587, XPOT, MDH1, POGK, UBE2W, PSMA1, MRPS26, RPS6KA4, RAN, TUBB2A, PIEZO1, PDZD11, AUP1, EFS, PKMYT1, CLIC4, STMN1, PSMA4, VEGFB, TM4SF1, ZWINT, NMU, USB1, CPSF4, HOMER1, CCT4, AK2, LTBR, NMT1, DDX54, TRIM28, TBL1X, STX4, AKIRIN2, GUCD1, NRM, KHSRP, MYO10, C1R, GINS2, VPS29, FANCL, KRTAP1-3, TIMM8B, EIF1AX, SLIRP, UBAP2, RRM1, SARNP, TMEM97, SH3BGRL3, NSD1, LLPH, GPR161, UQCC2, SCYL2, NAV1, ENO2, YBX1, PLD3, ZNF7, SEH1L, SPHK1, CRLF3, COMMD5, HSF1, PA2G4, PXDN, SCHIP1, CMTM3, SRPK1, TSFM, SAC3D1, TDP1, LAMA4, IMP4, UBE2N, GABRE, ALYREF, RAB35, COPZ1, MRPL12, CBX3, RBP1, NCLN, PARP1, LSM4, TMEM106C, UBQLN1, SREBF2, EIF5B, VRK2, H2AX, EXOSC7, LSM5, RHBDF2, TFRC, YBX2, FAM120C, SAE1, OPLAH, NPM1, C11orf24, CBS, PTPN11, YWHAG, REPS1, COL10A1, SF3B3, MCCC1, FEN1, SARS2, DENND5A, TUBA4A, CYC1, MRPL9, DOT1L, TRMT10C, RANBP1, CEBPG, MED22, PSMB4, ARL6IP1, COL18A1, SRP72, ENO1, PSMD3, MCM6, CCNB1, STC2, TMEM161A, RFC4, AMD1, GTPBP8, SLC44A1, IER5L, PLEKHO1, PWP1, BEX2, GPNMB, EIF1, VAT1, RPP25, BLOC1S2, TYW3, PABPC1, SCARB1, MRPS22, NME1, PML, KRT16, TUBB6, KCMF1, NLE1, CCZ1B, TBCE, CALU, SLC10A3, DCUN1D1, POLR1G, OXSR1, LZTS2, CCT5, ASF1B, SINHCAF, BOLA3, ILF3, HTRA3, SF3B6, AHCY, TMEM109, KMT5A, PPARD, ZNF593, ATP2C1, DDT, TEPSIN, TK1, COL27A1, SNRPD3, ELP2, HNRNPUL1, TPM3, SAP130, MAPK6, ATP5MC3, SLC25A3, GSTM3, SLBP, TPD52L1, MPLKIP, HMGXB4, TIMM13, PURB, KIF11, PNN, E2F4, AKR1B1, ARHGEF5, HNRNPC, STX6, PLA2G4B, TCF15, LAPTM4B, RAB5IF, CBX1, AMMECR1, PSMD4, KRT17, BTBD2, KRT33A, NENF, RHCG, CNTNAP2, TMPRSS11D, DSG3, TOMM40L, PLXNA1, TSHB, SLC29A1, SUCLG1, RAB21, ACKR3, PDRG1, EXO1, PCGF1, CTSV, PGAM1, NUP35, SLC25A39, FZD7, VMA22, LSM2, POP7, ACSS2, ATP5PD, MAF, PUF60, UBE2T, CPNE7, RAB11FIP5, KRT6C, ITCH, ZNF148, SMG1, AP2S1, ATXN2L, PUS7, EIF3J, GAPDH, BNIP3, TTLL12, ANP32E, TMEM147, GTPBP2, LSS, LGALS1, RSL1D1, SLC25A32, DESI1, PRCP, DUT, GPN2, USP33, ZNF692, NDUFB11, LTA4H, RPL37A, EGFR, ACTR2, SRSF1, RRP1B, TSN, ATP5F1D, ENTR1, FAM89B, PSAT1, ATN1, EEF1D, DDX27, NUCKS1, CCT7, PAFAH1B1, MFN1, PSME3, PPT1, SYNCRIP, SLC38A1, NKRF, PLCD1, RPLP0, TROAP, TIMM10, THOC3, BRCA1, MRPL3, COL6A1, UQCRH, YWHAZ, RPS19, CPNE1, AGPS, SCNM1, PYGO2, EBP, RNF149, MRPL4, CCNB1IP1, MAFG, KCNS3, PFDN4, ATP6V1C1, C1S, FOXK2, RPA1, EDARADD, SP100, MPV17L2, PTDSS1, TIMELESS, RELL2, ADRA2C, TERF1, NRN1, PSMD7, MCM7, TRMU, ILF2, FRAS1, FAM162A, COL6A3, STK38L, CRTC1, HIKESHI, GLRX3, PSMG1, VIPAS39, ARL8B, DDX47, POM121, SET, MMP9, CYCS, HS6ST1, ARL6IP6, SEC61G, FRMD8, MRPS12, TACC1, PPRC1, MEST, DYNC1I1, RPS7, ZC3H15, PREP, DTYMK, EPHB3, ERH, XPO1, TMTC1, SLC19A1, EIF4EBP1, CHAF1A, PARL, GRN, BCKDK, MBD2, BICRA, H4C2, PITPNB, CDC45, CDK6, RAB24, SMG7, RHOG, VKORC1, AGO2, TCEA1, CDK4, DDX28, ZBTB11, PAICS, MTHFD1, POGLUT1, ATAD2, CD44, PPP1R18, UBE2S, ANP32B, NOP58, TRMT112, NFE2L3, RAB10, AKAP8, SNRNP27, TARS1, UQCRB, SLC9A6, HS6ST2, BOP1, THEM6, EMILIN1, TIMM9, NACC1, SLC3A2, FKBP4, VDAC2, RPL6, SLC25A36, SNRPA, RNPS1, SFN, FBLIM1, ABCC5, OCRL, IFI16, GEMIN4, RALA, COA4, CLDN11, CENPW, JAG1, SLC5A6, CIC, SNAPC2, POLQ, SNRPB2, HSPE1, NABP2, DNM1L, RPL18A, PHB1, CAVIN1, PPP2R5E, FABP5, CCDC59, SPAG5, CYBC1, MRPS34, DCXR, MAPKBP1, G6PD, MSH2, SNX5, RPP40, PTHLH, CARD10, GSK3A, RASL11B, AP3S1, GPSM1, MIF, FOSL2, HARS2, LRRC14, ZNF746, TPRKB, RAB15, SPAG9, GET4, RSRC1, FN3KRP, POLD1, CYRIB, PPIL2, COPS2, ELF4, PCK2, MRPL36, SCRIB, GPSM2, DERA, SKA2, TRAIP, EIF2A, EXOSC4, FOXF2, TMEM117, CDC42SE1, ADAMTS7, B4GALT3, DRAP1, ADM, DTNB, SLC39A4, PTTG2, MYO9B, WDR53, MCM3, MAPK13, KPNB1, DNAJC11, NAT9, SMARCC2, UBE2L3, HMGCS1, UBE2C, KRT13, SPRR1B, SLC16A1, ATP1B3, SCAMP3, METTL13, MIS18A, ARL2, SDC1, NECTIN1, KDELR2, B4GALT2, YTHDF1, NUS1, COMMD4, PKP3, CAMK2G, SNTB2, WDR18, CCDC117, PRSS21, FANCG, GLS, COMTD1, TACC3, SNRPG, HSP90B1, HGH1, PM20D2, OSBPL11, ASNS, TSPAN5, MTHFD2, EIF4A3, SPDL1, PLEKHJ1, UFD1, PAPOLG, KPNA4, APH1A, DPH2, TIGAR, PSMD12, FADS2, MRPS15, RCC2, PHLDA3, SPTSSA, JOSD1, FADS1, LOXL1, BID, EIF2B5, MRPL2, DPYSL2, DNAJC9, MRPL37, UCHL1, GRB14, TMEM39B, GALNT14, E2F3, LY6K, FAM20C, TP63, AP2M1, DDX21, DDX11, MAP3K20, SLC2A4RG, SUPT6H, SLC4A3, RAD21, PLAAT5, MOGS, PPIF, FARSB, FCER1G, EIF2S2, DCAF13, SMPD4, MRPL24, WASF2, UNC45A, FXR1, ZNF503, CDC20, ETFA, SMC1A, RPS15A, RGPD5, TPM4, CHST14, BZW2, PSMB3, INSIG1, LCLAT1, CCDC51, HIF1A, IFNGR2, UBE2I, TTC14, MAPRE1, MRPL52, PERP, CCDC14, RAD51C, HSPD1, NSUN2, SRXN1, TMUB1, BCL11A, ZNF317, HACD3, PGK1, FASTKD4, CDKN2A, FAM117B, PRRC2C, MEX3D, RBBP7, BCL7C, PPP1R9B, RNF7, BUB3, MMS22L, ACAT2, NOC3L, PLOD1, CRHR1, DST, ARPC2, CUX1, BYSL, SLC2A8, CRYBG2, MMD, RPL30, PLEKHA1, IGLL1, PLS3, NFS1, PLEKHG2, REEP4, PYCR1, PTMS, LAMC1, PHLDB2, MFF, TPI1, EXOSC5, PDLIM5, ALG8, LSG1, CIAO1, MRPS35, TMX1, SPARC, IVNS1ABP, DNAJB6, RPUSD1, ALG3, ULK1, NME2, STX17, BICD2, RPAP1, JPT1, SLC25A6, SC5D, DSP, PSMA6, GPX2, H4C4, PRPF40A, AKR1B10, PHF19, CNPY2, CREG1, VPS16, RNF187, LDAF1, EIF3E, KRR1, ADAT2, MCM5, MAML1, PSMB2, TAP1, SHMT2, DERL1, MRPL32, PSMA7, DNM1, LSR, SNTA1, ZNF12, RNASEH2A, ADAM17, PEPD, KRT5, RESF1, CDC25B, POLR2H, SOD2, PSMD11, POMGNT1, ALDOA, BRAT1, ABCB7, ENO3, TSEN15, NUP107, BRIX1, EMC8, BEST4, GNL3, RANBP3, ABCF1, NSMF, CHST2, RNF26, NOL11, GOT2, SLC25A1, CIZ1, PDIA6, TMEM39A, MRPS17, TLN1, TUG1, PREB, INTS13, SERPINB5, RAPGEFL1, ISG20L2, RTL8C, MRPL47, KLF11, MRPS24, DUSP15, SPP1, GPI, MKKS, POLM, ASTN2, RPL31, ME1, ITPKB, LYRM4, MSN, NDUFS8, SPC24, BLMH, IFI30, PRDX2, ADCY3, KIFC2, HMGN4, WIZ, NDUFS1, FNDC3B, NDUFAF4, ATP6V0A1, IMMT, CHCHD2, EHMT2, TMSB10, ARID3A, RELB, ACSL1, LAMB1, BOD1, OSTF1, SLC39A14, NUP43, PGD, PAK1IP1, APOC1, AFG2B, DDX10, TRAF7, POLR2G, SNRPE, TIMMDC1, POMZP3, CMC2, PHF6, LCE1A, RALY, SH3GL1, SERF1B, GOLGA7

Column: OTT-6-447-S4.xml.xls-t-test_p-value_threshold_0_01-Unnamed_130
Caption: Health. The fold changes of genes that were upregulated in cancer are also reported (**Supplementary Table 4**)  The fold change of genes that were upregulated in cancer
Genes (464): SOX12, NCAPG, POLD1, NGEF, AJUBA, RUVBL2, SCAF11, FGFR3, ERCC3, U2SURP, ALYREF, FEN1, FOXP4, EML2, LAMC2, YAP1, TMTC2, TNPO1, ATAD3A, ANKLE2, USP1, NECTIN2, UPF1, SETD4, PKN2, IFT81, HELLS, INPPL1, C2CD3, RAB5A, ORAI2, DEPDC1, TMEM33, GOLGA3, DCUN1D1, SOX4, ITPR3, CEP41, LPGAT1, INTS4, USP6NL, RAB5C, MEGF6, MAZ, BRD9, SMC6, RCCD1, NAV2, RPL39L, MAP1LC3A, DNAJC2, ZMIZ2, WASL, TRIB3, THOC2, ZNF567, PSMC3IP, LRFN4, RBBP6, LIN7C, TOPBP1, NSD2, NME1-NME2, FAM76B, TTC3, ZNF185, GMNN, OTULIN, CDCA5, BGN, BRIP1, RRBP1, EPHB2, BOP1, COL11A1, DNAAF5, CENPK, WIPF2, VPS13B, ZNF182, TPR, SOX9, SMPD4, SETD6, NBN, SSRP1, HES4, TRIM37, IL1RAP, FAM133B, TIMELESS, HNRNPA0, MBOAT2, TNRC18, C5orf34, ESPL1, SACK1D, ATRX, SLC7A6, KDM3A, BRWD1, ANKRD36B, SAFB, FUBP1, HMGB3, SLC6A8, SYMPK, FANCI, HYLS1, TMEM160, STK16, AASDH, THUMPD3, CDT1, NUSAP1, ESCO1, HMMR, SFXN1, NLK, SLC30A6, MSMO1, RHBDF1, APP, UBA6, KIF4A, ZNF738, KNOP1, GINS1, KIFC2, CYTH2, TMEM200B, F11R, CENPF, ABI2, LRP8, ST6GALNAC5, CACNB3, SH3BP5L, SLF1, SEMA4C, ILF3, NUP155, PRRC2C, RNASEH2A, PARPBP, AXIN1, CELF1, TMEM200C, RLF, CCT5, SCAMP3, MFN1, PSAT1, PLXNA3, POGK, DOCK1, NEK1, G2E3, MCM6, GEN1, GPATCH2L, CLHC1, PLCG1, MCM4, PSMG3, TRIM24, DPY19L1, ZNF281, MIB1, TFAP2A, RBM12B, MSH5, LEF1, TENM4, KIF23, AURKB, SART3, STK36, PDRG1, UBE2V2, PPP6R3, ZNF71, SKIL, ZDHHC5, PTPDC1, FADD, MBTPS2, NCAPG2, MED1, NAT14, PDAP1, KIFC1, EXO1, C10orf88, TOP1, NFIC, MCM2, ZNF598, C12orf76, TIA1, CBS, PTK7, PSENEN, RAB15, CASK, AP3D1, CLPTM1, MBD4, RIF1, ADAM15, MTMR2, PEX26, MMP11, MAP4K5, CEP57, QSER1, FSTL3, HJURP, NEMF, JAK1, CCNA2, B3GAT3, CARHSP1, ZBTB38, NUF2, SMC3, SMC5, NCAPD3, SRD5A1, WDR4, SMARCA4, HIRA, KIF11, TMEM259, AHCY, APBB2, PACS1, MKI67, DNAJC7, RESF1, NFXL1, PTPRU, NTN1, FUS, MORC2, VRK2, KPNB1, B4GALT2, SMC4, GPR37, NEK2, CKAP2L, EI24, VPS35, SLFN13, MOGS, ACP1, PAIP1, HACD2, EIF2AK1, TGS1, ANP32A, ZNF367, SMG5, BOD1L1, AP1S1, PHF12, RMI2, MSTO1, RBM3, RAD54B, SLC25A36, NMT1, CLASRP, TTK, HAUS6, SPATS2, SPAG4, PUS7L, TOP2A, E2F7, NSUN2, YLPM1, MPHOSPH10, FKBP10, RACGAP1, IQGAP3, NF1, MIS18BP1, HMGCS1, COL6A1, CMTR1, CLSTN3, MTA3, ZFR, OIP5, AP2B1, DNAJC9, NCAPD2, BLTP2, RBM26, COL10A1, VAV2, CCND1, SOX11, PIP5K1A, TFAP2C, NME2, SMC2, ATAD3B, BUB1, CLCN3, RANGAP1, FGD6, SPDL1, TAF15, SIKE1, BLM, DHX9, CDCA3, MAPK8IP1, ZNF75A, RCN2, STIL, GANAB, CLEC2D, FANCL, PAK4, ETNK1, TRIM59, DROSHA, KIF15, TCF3, BCL9L, GALNT7, NCOR2, CHMP4B, PDS5A, WRAP73, TASOR2, ASPM, CPAP, KIF18A, CDC42BPA, NCOA3, PFDN6, MPHOSPH9, GLG1, ANKRD28, DOHH, CEP295, TMEFF2, CCDC14, FOXF2, TIPRL, PNN, SLC4A11, FIRRM, WIZ, SFN, LMNB2, FAAP100, ZNF678, ERF, PMS2, FBXO41, DLGAP5, DEPDC1B, DNA2, RCC1, TRAF4, PSME3IP1, ZNF93, KHSRP, U2AF1, UNC5B, WWTR1, SMCHD1, CENPO, GLB1L2, CDK16, NDC1, CEP128, PRPS1, ZNF326, AKT2, MYO19, SET, MSH2, SCARF2, YME1L1, FOXM1, DAPK3, PROSER2, MAP9, COPG2, CDK7, TK1, NIPA2, ZC3H11A, NIPBL, TARS1, DDX27, GALNT2, ITPRIPL2, PPIG, PAQR7, KDM1A, DPP3, HSPA4, KLHL35, APH1A, MEX3D, CTDSPL, HES1, STMN1, ATAD2, PEX5, DENR, CEP170, FBXW11, CEP89, NAA40, NELFB, RSF1, DDX46, RAB35, PRPF19, DONSON, DDX47, LSG1, MTCL1, SLC2A1, MMP14, KLHL22, WDR90, SAPCD1, CSE1L, CBFB, GALNT10, HMGXB3, RNF207, RBM25, RMI1, BAX, KDM4A, NPM3, HMGB2, TTC9C, CBX5, SUPT16H, GTF2F1, DHFR, FMNL3, GALE, TCEAL3, SHB, CENPE, MGAT5, CCNE2, CDCA8, EME2, EGFR, UTP6

Column: OTT-6-447-S4.xml.xls-t-test_p-value_threshold_0_01-Unnamed_132
Caption: Health. The fold changes of genes that were upregulated in cancer are also reported (**Supplementary Table 4**)  The fold change of genes that were upregulated in cancer
Genes (847): SUB1, COL3A1, RPL26L1, MDK, NT5M, SLIRP, CLCA2, GPC1, TNFAIP6, CLIP2, TMLHE, DKK3, SMARCA4, DOCK4, NDUFA5, CAMSAP2, WDR47, ZC3H11A, RHEB, TREM2, ZNF207, MYB, MYBPC1, YBX1, EMC1, WNT5B, FAP, L3MBTL1, NUP98, ZNF280A, NEK2, SIGLEC7, MXD1, CCL11, INTS14, PAQR5, CENPU, MAPKBP1, NUDT1, RXRA, OLA1, CHST3, HILPDA, TMEM38B, POLL, VEGFA, NAB1, LPL, GPSM2, ARHGAP11A, WSB2, CXCL8, KREMEN2, S100A2, UBE2O, NXT2, PLOD3, CDC42BPA, NUP214, CPSF6, PDLIM7, TMEM144, CDH4, ISYNA1, SINHCAF, DHFR, NUDT11, MARCO, E2F3, GLRX3, PTCH1, PSRC1, MLXIPL, NAALAD2, TYMS, BRSK2, CD200, PRC1, RFC5, SHMT2, IL33R, ORC4, NUP58, CHEK2, CSTF1, ERGIC2, FZD6, CSF2, MCAM, COPE, OR3A2, KEAP1, CUL7, DTX3, RARG, HDGFL3, YWHAZ, NCAPG2, RLIG1, DTL, SLC16A1, IGFBP2, SIRT6, FSCN1, VCAN, UCK2, HOMER1, MAP4K5, PKM, RPL35A, POLB, ABCG1, GPC4, RAB7A, TSPAN9, COL1A2, VAPB, CHAC1, KIF14, APOA2, COL5A1, HOXC10, SKIC8, RYR3, RPRD1A, LARP6, TRAIP, BMP1, USP22, YBX3, P4HA1, ST8SIA3, CCDC102B, KCNA2, KIF20B, RHOT1, KAZN, NIPSNAP1, DYNC2LI1, CHODL, KCNC4, NXN, ESR1, TMEM183A, STK38L, MYO1B, PRUNE1, ATP5MF, EPHA3, RAD52, KIF11, DDX11, ST6GALNAC2, CELSR1, GABPB1, TOP2A, ZNF354A, LGR5, DMPK, BTG3, SLC22A7, PSMA1, CDK1, ECT2, TMEM51, RMND1, PRMT5, SYN3, BZW1, CALML3, CLIC4, UTP14C, GINS3, SEC61A2, TSSK2, TK1, CEP290, TAF1B, ARHGAP26, DNAAF8, BMP8A, PPP4R1, MYO6, ATAD2, CEP170, SNW1, AKR1B1, C8G, F11R, AP2S1, ITGB6, TNPO2, SERTAD2, ESM1, PDCD5, BUB1, SIPA1L3, SSX2IP, COL4A2, B4GALT6, DMD, HOXB7, MAGEA2, NPL, HMGCR, KIF1A, DONSON, SDC1, FBLN1, POLQ, NIT2, PON1, TLR3, FERMT1, PAIP1, CHRNA4, ZNF195, PRRX1, NCAPD2, TKTL1, GINS1, SORD, PIAS4, VGLL1, FANCI, ACKR3, ABCE1, IRGQ, FSTL4, MAGEA11, PLAU, PRKDC, HOXD1, FKBP1A, MLLT11, ITGAV, PSMC3IP, CLDN1, FGF1, APOBEC2, HNRNPC, TMEM158, ATP1B3, STRAP, XPOT, PCLAF, GNAS, PRRC2C, CSNK1E, NUP54, ADAM12, H2AC17, PTK7, HSPB1, BUB1B, NF1, LAMB3, RNF17, CLEC11A, MELK, HIP1, OLR1, PLXNA1, SRPX2, UBE3B, IGF2BP3, ARHGAP28, DGKG, PATZ1, ENAH, FKBP4, CDT1, DUSP10, MKI67, NUP107, PBK, XPNPEP3, CAND1, PIN4, DBF4, KRT17, MSR1, GNA13, MORC1, HOXD9, DDX31, U2SURP, TBX6, TCF3, MMP3, AR, HOXB13, CDC45, IFIH1, HSPD1, HDGF, ROBO1, ZNF544, ABCA12, PRSS2, RASAL2, ALDOB, MIIP, PUS7, HMGXB3, IGSF3, NUAK1, PRKG1, UBE2C, LCOR, SCG2, ABCA1, PHB2, SPARC, SSX4B, GAD1, GTF3C1, TFB2M, COL17A1, CSE1L, GADD45A, ETF1, MTF2, AXL, HLA-DPA1, NRXN1, MAP9, TBC1D2B, ZFP64, MFHAS1, PSMD8, UTP25, KIF25, CLTB, YWHAQ, CDA, MEST, FER, RBBP4, AGFG1, USP49, ULBP2, KLHL29, NPM1, INPP1, MICAL2, KIF20A, PRIM2, EPN1, MLLT10, FJX1, CLCN2, PRR5-ARHGAP8, FGFR3, ST18, KDM5B, ARHGAP8, NPAS1, MMP10, PA2G4, CDC42EP4, RAI14, RSRC1, GRTP1, CBX8, ECM1, IVNS1ABP, SLC5A6, CELSR2, SPAST, RFC3, SPP1, HLA-A, SLC9A7, PXDN, MAG, EXOG, PLCB2, KCNN1, CHD3, TMEM33, IQCJ-SCHIP1, RPAP1, UTP14A, POLD1, CDH16, HNRNPU, ANP32A, ERCC6L, LAPTM4B, SPC25, ATP8B4, DCLRE1A, RIF1, PIGA, CRLF2, PEX5L, RBBP8, BIRC5, CCHCR1, H2AX, TNNT1, DEGS1, FAT2, VRK2, INTS12, STX6, TTC27, LHX2, STAR, BZW2, MMD, BMP7, DOCK9, FN1, SUSD4, IL13RA2, ADCY1, GLTP, MTCL1, DSC3, APOC2, TEX12, NEUROG3, PLS3, CDC6, RBP4, ADK, H4C8, PTTG1, CAMK1D, CTPS1, PDLIM4, PDAP1, ULK2, DEFB4A, CRISP1, APC2, CENPA, SERBP1, BCAT2, TECPR2, C5AR1, ZNF771, TIAM1, ANXA8L1, CD70, TIMELESS, HMG20B, DNM1L, HOXC6, MMADHC, BRD4, MINPP1, VSNL1, NSD2, LAMB1, CHRNB4, LSM4, UBE2S, UMPS, HNRNPCL1, STMN1, ANXA4, JAG1, GPR87, KCNG1, TRIM36, BMP2, ATIC, PKNOX1, ASNS, PSMD14, RALA, PHF3, KRT32, PPIF, PPIA, ASF1B, HSPA4L, PRDM4, CCNB1, IL13RA1, KIF13A, TMPO, RAD51AP1, NIF3L1, PLAT, TNFSF4, PAK4, ATP5F1B, TRIM28, AKT3, MMP11, PAICS, MMP1, CNGB1, SDC2, INPP4A, PAK1, MSH6, PIR, TUBG1, FCGR3A, IL9, TMEM161A, GMFB, PAX8, AHCY, ORC5, HAS1, GTF2A1L, SH3GL2, KCNJ8, TRIP6, EPHA4, HOMER3, BRCA1, ALG6, TFRC, ANGPTL2, HLTF, ABCA3, EXOSC5, SGK1, PPFIA2, MED14, MYH14, CACNA1G, CENPF, ARL14, EXO1, EXT1, GFRA3, MAD2L1, CDY1, SNAPC2, CERS6, ATP6V1C1, KAT6A, RAMP1, CSTA, CCNE2, CDH13, COX6A1, FN3K, RNF6, TULP3, ATP2B4, XRCC1, MAGEA2B, NPTX2, POU2F3, GPI, CORO1C, TCAF1, SAC3D1, BMP2K, LAMC2, GNPDA1, UST, EVI5, SPOCK3, GJB3, TNFRSF10B, ATG4B, POSTN, ZNF205, MAPKAPK2, WNT4, ALDH4A1, SMURF1, BCL2L11, FCGR3B, TMF1, FGF2, CST1, PTPN13, HEATR1, MKKS, RIN1, ZNF93, CRX, ANKS1B, AGO2, NPRL3, AFG2B, MTHFS, ZNF286A, SERPINE1, APOE, CCNF, DSG2, ZNF225, GAS1, MME, ULBP1, HSPG2, RTEL1, IQSEC3, SRCAP, SFRP5, TP63, HELLS, ADAM23, FHOD3, CHAF1B, MRPS15, ESF1, DST, CCNB2, MIF, CLDN16, CKAP5, MCM10, LRPPRC, TBL1XR1, COL18A1, PLXNA2, DNAJB4, LMNB2, RGS16, NFKBIA, LDB1, NRG1, CDK5R2, ACVR1B, TCIM, LSM5, NME1, GAPDH, ZNF112, KNTC1, CYCS, HIVEP1, STIL, SMARCA2, ZNF713, BCAT1, TPST1, RGS2, CDC25A, NUSAP1, PTGS2, UTF1, POLR3B, TEX11, COL6A1, APOC1, CYC1, PDS5A, GGCT, PMEPA1, TNFAIP3, SLC39A2, DDB2, SEMA4C, CBX5, GDF9, SMC2, SUGCT, EHD2, SUMO4, MTX2, NAV2, GMNN, LARP4, RPL10, PFKM, NHERF4, DHRS2, EIF4E2, ABCC9, NDUFB3, MYO7A, H1-10, DCTD, PSPH, POP7, GALNT11, GPR39, MDH1, FOXE1, AVEN, ARPP19, TOP1, WDR91, AP4E1, NEMP1, MTAP, MMP16, ADAM19, KRT5, SCLY, PSD3, CUEDC2, SCHIP1, CKS1B, TMEM132A, MGAT4B, PIK3CB, AIF1, SLC25A13, CEP83, ADM, NUP50, FZD7, KIFAP3, RCN2, HROB, ADAM8, CHAF1A, EIF2S2, PSME3, SLC5A3, LOXL2, ASIC4, UBXN4, MIS18A, TPX2, KIAA0930, IRF6, CROT, NREP, MED13L, LDB3, TFDP1, EIF4A3, MMP14, SMC4, KIF18A, SIM1, MCM2, PRAME, RAD51, NOVA2, SQLE, WDHD1, DESI2, WNT5A, DGKB, IL23A, SPRY4, KIF23, MDC1, SRD5A1, STC2, CCDC30, INSM1, SRSF9, MCM4, ABHD4, SULF1, CNTNAP2, DNAAF5, HOXA10, ELAVL1, MGAT4C, PBX1, PKP1, ITGB3, MYH10, RBFA, ACSM1, TFAP2C, GTSE1, PMAIP1, CAMSAP1, MYL6B, PARPBP, AQR, GJA1, MICALL2, AMMECR1, SDS, XPNPEP1, GREM1, APBA3, FST, SREK1, CDK4, GTF2I, TCOF1, RADX, NR2E1, ESPL1, AKAP6, VDAC1, CDK5, LETM1, TMEM97, COL7A1, SOX4, KIF2C, THOP1, SEMA6B, PRODH, ARHGAP35, FOXM1, RALBP1, PLA2G3, HEXA, CDKN3, OIP5, CDCA8, GSDME, LAMA5, MRPS17, TTK, TRIO, HCAR3, STON1-GTF2A1L, TTLL5, ZWINT, MDM2, CEP76, RAPGEFL1, USP21, NDUFS5, SSX4, SCPEP1, GPNMB, HNRNPA0, PCDHB6, MCM7, SRPK1, KRT15, RPS26, TWF1, FARS2, TBXT, HSD17B6, STAP2, SULT1C2, ANXA8, CDC25C, BRIP1, YWHAE, NTRK2, PLXNB1, TNPO1, NCAPG, CENPN, UBE3A, AGXT, DNAJB1, NRDE2
